Paper: PMC7378895
Gene lists read by software from the paper's tables and supplementary files (Rummagene). Names were converted to human gene symbols, whatever the organism studied; row order is not kept.

Column: IJSC-13-257.nxml--Gene_name
Caption: the sequences in GenBank using software prime 5.0. Sequences of primers were shown in **Table 1**  Primers used for this studySOX9ACANCOL2A1CD24Tie2NANOGOCT4GAPDH
Genes (7): NANOG, ACAN, COL2A1, POU5F1, GAPDH, CD24, SOX9
